Paper: PMC12019336 (part 1 of 2)
Source: Rummagene, which extracts columns of genes from supplementary tables. Genes are given as human symbols even where the study used another organism, and not in the table's order.

Column: 41467_2025_58868_MOESM1_ESM.pdf-1-Antigen
Genes (29): IL7R CD19 SPI1 CRLF2 NR3C1 PTPRC PTBP1 FADD CD33 MME CD81 CD22 BID ITGB3 SDC1 RUNX1 CD72 CD63 CD24 IKZF1 CD27 CD34 SPN IGLL1 CD38 PAX5 CD58 ANPEP CD68

Column: 41467_2025_58868_MOESM1_ESM.pdf-2-Antigen
Genes (8): CD34 CD33 ITGB3 CD19 CD38 PTPRC CD24 IL7R

Column: 41467_2025_58868_MOESM5_ESM.xlsx-Open_peaks_IKAROS_WT-Unnamed_5; 41467_2025_58868_MOESM5_ESM.xlsx-Open_peaks_IKAROS_WT-Unnamed_11
Genes (922): SCAMP5 MIEF1 BCR PPP2R3B DNAJB12 MGST2 COL18A1 PDCD6IP ALOX5 KNDC1 PLEK ZNF275 TMEM170B CDK6 KDM8 TMCC1 PIK3R1 CADM4 PGM1 IKZF2 GLYATL2 CD2BP2 ANKS1B MYO5C GCSAM RBM38 CEP170B GK5 PCGF3 FAM241A KLF13 VAV3 RAP1B EPS8L2 COX19 CARMIL1 TNFRSF13B NRCAM CIITA ZBTB46 PPP1R16B DDIT4L SPOCD1 TM6SF1 FAM9C SPIDR TAB1 SNX25 DENND5A PRDM4 STRIT1 CHIC2 IL20RA PAQR3 RTRAF LTBP2 FAIM2 TPM4 MAT2B CD37 QSOX2 CD22 NCOA3 OSTN TNR BRF1 CDKAL1 DNASE1 ZBTB38 INTS1 ARHGAP19 SIK3 MME PLEKHG6 IER5L ATP6V1B2 GRB2 TRIP13 SRBD1 TFAP2A ABLIM1 SLCO4A1 ERFE ZNF341 RPL19 UST CCDC71L IL2RA HSDL1 CDKN1B USP7 NCAPD2 EEF1A2 ABLIM2 TCF7L2 SPAG6 ANKS1A BCKDHB UBE2W CMTM3 CYTH1 CDC42BPG TMEM131L PPFIA4 ARPC2 POLM SEMA4D MYC DUSP15 RFTN1 CDO1 HIPK1 BTLA RBPJ METTL4 PDE4D SMURF1 FHDC1 FTH1 CASR SNX5 SLC38A10 PHLPP1 AFF1 FOXO6 TMIGD2 CCDC78 USPL1 CYSLTR1 TAPT1 DGKD FAM167A PKD1L2 PYGB GPR19 TMEM50A ADGRG5 RAP1GAP DPH5 IL32 KCNT1 PCSK6 OAZ1 RRP7A ZCCHC3 CTCFL USP3 PDLIM1 GLRX SLC29A1 OXER1 CD28 JARID2 PIK3R6 TIMM44 STAP1 CDK5RAP1 KIAA2013 EDN1 OSGIN1 SMAD2 CAPG RHOG BTG1 CCNF DIO2 ZNF831 B3GNT7 TLR10 ACSF3 MTSS1 PTPRCAP ERAP2 MAFK SLC9A9 SLC1A5 GATAD2B KBTBD11 ARID1B ARHGEF1 ADCY5 FGFBP1 PAK5 KIF14 SHLD1 UBL3 PTEN MBOAT7 TSPAN3 AGPAT3 FAAH SH3GLB1 PBX3 SLC41A2 FLI1 DTNBP1 CLMN CDT1 SERPINB1 CCDC69 ZHX2 CFAP61 SINHCAF DEFB131A TMEM201 SLFN11 MCCC1 FNIP2 H4C11 GGT5 PTPRJ TRIB1 ZNF396 H2AC14 JAG2 HERC3 RASEF HLA-F CHST11 TWF2 CRACDL TNFRSF21 ZBTB16 TTLL9 PLPPR5 MGAT4A TMEM187 CNOT6L SSTR1 RGMB SUN5 GFM1 KIF21B TRANK1 SERINC5 ARL4C ASTE1 CDC123 EDEM1 BHLHA15 PDGFRB CAMKMT CDC42EP3 GRAP2 NSMF ADGRG1 SMG5 TMPO TEDC2 SLC20A1 RHOU PXDNL CFAP251 NPIPB3 LRRC2 BCL6 ADAMTS7 CDKN1C MRPS16 CNTRL TINAGL1 ACSL3 RRS1 LYZ RAPGEF1 PDXDC1 RHCG MPEG1 MAPRE2 GNAS VWA5B1 DRC8 HDAC4 ZFYVE28 BMAL1 TNPO2 CFAP20DC SND1 TNFRSF13C ZNF783 RRBP1 PTMA ALKAL2 BAIAP3 RHD GRHPR PLXDC1 DOCK9 ARPP21 KCNMA1 ERAP1 RIMKLB CRYBG1 KCNK9 FZR1 NEK6 CARD11 ARHGAP10 FBXO11 CERS6 CNP RAB11A CREB3L3 DIXDC1 SUGCT MGAT3 NUDCD3 STON2 ATP8A1 TEX14 PHACTR1 SSUH2 LTBP4 LYPLAL1 RASA3 RPL24 TMED10 TONSL MYOM3 ADK RIN3 DCHS2 AKAP12 ZNF469 MPRIP BCAS4 BBS9 POLI CPB2 SAPCD2 ATXN7L3 COLGALT1 SNX1 GRIN2C N4BP3 TNS3 TMEM107 RPH3AL PRKCE WDFY4 XYLT1 CHTF18 PPP1R2 SCD5 EIF2AK3 GMPR CCDC24 KIF1C ADCK1 REV1 CERS1 RPSA SH2B2 MIIP EEF1D XKR4 PAGR1 IRX1 MPZL1 CARD10 PRRT4 CSF1 B3GNT5 POLRMT EPCAM GLIS3 RBFOX2 ETS1 MYBPC1 PFKFB3 CLIC4 ZNF704 MYB CREB5 EPS8L3 RASA4 SLC38A8 JUND DRG2 TAGAP CALCOCO2 RNF126 CLPB CYBB ARHGAP18 ZNF630 JPT2 MYO1D GABBR2 CRTAC1 SPATA13 ZC4H2 SYNM TXNRD1 TRIP12 LBH ASAP1 GBGT1 CHD7 SPACA1 MLEC EIF3G PTGER2 SLC2A4RG ARL16 DCLK2 NPIPB11 PTRHD1 NDC1 UNC93A PSMB7 LPCAT1 SLC37A1 BCAS3 SMARCA2 ARHGEF10 RIMS3 DYNC1H1 KCNAB3 SOD2 RALYL H2BC3 DARS1 RMND5B SUSD3 ATP2B2 HNRNPLL KDM4A TCEA2 SYK VMA21 CNPY4 TMEM174 MEF2A GIPC1 MGAT5B TM4SF20 MYH9 PMS1 ITPR2 THSD7A CHCHD3 ANGPT1 PDLIM2 ABRACL GNAZ LRIG1 REEP5 MDM2 CNR2 URB2 RASD2 PIK3AP1 RRM2 PHTF2 PTTG1IP SPTBN2 UCP2 FGF3 SHMT2 TOP1 TCF4 MAFA MTF2 NR3C1 ARHGEF28 GNPTAB GPR132 NDUFV2 LFNG HBS1L ARHGAP33 ADCY3 ABHD17B HNRNPD ECE1 NCF1 DCK ACO2 SMNDC1 TRIM2 ARHGEF19 CHRNB2 TLE5 SUSD6 THAP4 UBA52 BTAF1 CA5A LY86 FSD1L MEGF9 MACROD2 ACP4 BEND4 LNPK SDHAF1 MIOS CIC LIPE ITPK1 NOXA1 LEO1 VIPR2 H3C3 MAP2K3 CD247 PTGFRN PPM1H LTB TNS4 ATP1A2 H3C8 KCNG1 NSG2 CYP2U1 CCDC187 BICDL1 CSK LSM14B ANKRD11 ARC STK35 SULT1A2 CLN8 NBPF9 HK1 UMODL1 ZCCHC7 AMZ2 PTGIS CDRT15 RAB30 SERINC2 VWA8 GALNT14 RBMS1 DTX1 HDAC9 FUT8 CCPG1 RAB4A DENND2B PDP2 EFNB2 DAD1 LMAN2 PNPLA7 ASPG CCR3 GALNT2 SBF1 CPXM2 C16orf54 RBM26 HIVEP2 THY1 PDE9A RPA3 DUSP16 SIK1 GPC6 WAPL AHI1 NBEAL2 CD320 GSE1 FRMD8 ARF4 NDUFAF5 TNFSF18 MGAT1 DHRS12 WDR72 UBB SELPLG EFEMP1 FOXK2 LASP1 AAK1 DIAPH3 TRIR ASAP2 ATF7 CD84 RHCE CBX2 TARS1 TOP3B SPP2 NAB1 COL9A3 ZBTB12 NFATC1 TRIM65 VLDLR RORC YJEFN3 KCNAB1 IGF1R FBRSL1 ADAM15 TYRO3 HIVEP3 TAFA3 TBCE CSGALNACT1 CPNE2 PRDM15 SCRIB NSUN4 POLG RTN4 LHPP GGTLC2 GCNT1 CCDC144A GAS7 TRIO MAML3 TRIP4 ITGB7 NUP210 IQSEC1 IGSF10 ISLR ARIH1 PRAG1 PKIG CDS2 SHROOM3 ARHGAP11B MDM4 PCDH9 LTBP3 RNASEH2B ZNF608 UBAC2 TOX GYPA ARID5B ANKRD36 SP140 GSDME AUTS2 KRR1 ANKRD63 GINS3 MAN1C1 PREP LRBA ASS1 SRGAP2C ZFP90 KDELR3 HADH NIN SEPTIN9 RUNX1 DNASE1L2 BAHCC1 SPACA9 SLC66A2 SYNE3 PPP3CC MALT1 FRY PRKCZ UBE3A COPB1 ADORA2A SYNDIG1 CD151 ORAI1 CPQ ELFN2 TRIM74 IL17C ST18 TEX264 LCLAT1 UBASH3B DNMT3A EN2 EPB41L1 ADGRA3 MYO7B ANXA4 GGA3 SEMA5B EFR3B INTS10 CAPN14 ST3GAL3 HR NEK10 CRELD2 RPL34 EPG5 TMEM121 SRPK2 CFAP92 AFF3 STARD3NL GSTK1 ABCA7 OLFML2A NUDT13 SLC15A4 FBXL4 NUDT7 MRC1 RUBCNL PNKD LCN15 RMDN3 GTF2IRD2B NEFH TBC1D7 SLFN13 CYRIA KNTC1 PARD3 SH3PXD2A IRF8 CHI3L2 EHBP1 PYCARD BAIAP2 CAMK2D PTOV1 TPCN1 PFKP AKAP13 CEP120 PALM2AKAP2 GRB10 UNC13A ZBTB7B DYNAP MACF1 SLC7A1 NXPH4 NSUN5 ULK1 TOX2 LY6H OSBPL3 HYOU1 KCNH3 RNF34 PPIF USP16 TBC1D10A TAF6 RBM27 MAVS XPO7 CLEC11A GCHFR ZBP1 AMN1 MORN3 COL5A1 PMAIP1 EBF1 SARDH CXCR4 LIG4 ST8SIA5 FARS2 ATM NR5A2 CIAO2A GRK5 NADK KDM2B PC TPCN2 NTN3 VPS37B MROH1 EPB41 ACY3 IGLL5 MTMR8 SLAMF1 EDAR SIPA1L3 ARHGAP27 SCN8A TRMU SLC39A9 CAMKK2 POU2F2 RIPOR3 LACTBL1 TRIM14 SEPTIN7 MBNL1 NAIF1 RAB11FIP1 ASB2 TIAM1 WDR33 CSKMT CCT2 LGR6 MKX NUP160 PICK1 RGMA HGS RAD51B LRFN2 ICOSLG SHBG TBCC GPR84 DUSP6 OGFRL1 DNAJC1 SYNGR2 LEMD3 RPS29 NETO1 ADCY2 ATF5 PPT2 TALDO1 RPL35 IL4R CTNNA1 MAFB IL1RAP GUSB CDH5 STK39 ORAI2 ERN1 PPP2R2D MTCL1 KCNV2 ADCK5 SKAP1 MSI2 CST2 PTP4A2 ATAD2B MCTP2 FBLN1 CCDC183 POM121C CHMP6 LYST CD99 PIGP UBE3C ASMT NAV2 PLXNC1 LDLRAP1 QKI CIB2 PLCH2 TRIM47 RHPN1 LDLRAD4 CARNS1 LMCD1 PRDM10 AMH CAB39 REM2 PDZRN4 ADAMTS18 ZNF217 WNT7B DOC2A TESC ARHGAP26 FOXO1 CDK2AP1 LOC102724652 DAAM1 VCL MFSD11 PAG1 FOXN3 TUBB3 CD109 ESPNL UCP3 CELF2 MXRA8 HMGCL TRAPPC10 PLA2G5 FAM9B SMTN IRF2BP2 PDE4B GNG13 KDM4C PRKCG TUBB SHANK1 ARHGAP25 MSMB KCTD17 DIP2C SKIL COX10 CCDC88C EIF2B5 CPNE5 PIK3R5 KDR NT5M TPO LIMD2 CPT1A

Column: 41467_2025_58868_MOESM5_ESM.xlsx-Open_peaks_IKAROS_KD-Unnamed_5; 41467_2025_58868_MOESM5_ESM.xlsx-Open_peaks_IKAROS_KD-Unnamed_11
Genes (2338): IRF1 FOS TCF4 MAFB ZNF124 DENND2B TOP1 SLC27A1 ASMTL RIPK2 STRN4 CREB3L2 TTLL2 MINDY4 RMI2 UNC5CL PDIA6 CSTA SRCIN1 KCNN3 CD180 TTC23 PPP1R14C CTDSP1 SPRING1 JPH2 GTF2IRD2B ZNF16 NOS2 LOXL2 KLF2 CDH22 EGR1 ASIC1 ROR2 MTSS1 GLRA2 CRABP2 LMNTD1 RGSL1 GPAT2 HNF1B ORAI3 PDE8A LYST APOBEC3H VKORC1L1 MAML2 ZBED11 TOB1 LCT SPTLC2 DNM2 GUCY1A1 IQSEC1 SLC9D1 TENM4 NECTIN2 PCDHGC5 LAMC1 ADAM10 FAM228A CST3 ERICH1 CSF1R SMAD3 ZNF250 SAMD4A FAM229A TOMM20 BACH2 TBKBP1 GMEB2 PRSS38 CATSPERZ SLC2A7 SLC51A LRRC17 CDCP1 CMTM8 SNTB1 FAM81B TMPRSS4 IRAG1 SLC37A1 CDC20 KIF21B HK2 MLXIP RBM19 CLEC2L KHNYN OAT RUMY3 OSBPL3 PTPRE ICOS FKBP9 CTSW SLC16A13 DPEP1 TEAD1 SLC12A5 CSRNP2 JUP MCF2L2 SPATS1 TBC1D14 DAD1 AKR1A1 ATG16L2 RBMS3 CPB2 FAM110A ARID1B PTH1R PNLDC1 OCSTAMP GSG1 TNFRSF11B CDX1 DNAJB12 TP53TG3B WNT3 CA2 NGDN PLXNA1 MYO18A ST3GAL1 COL5A1 UBE2J2 RASAL3 SLC22A16 SRRD PKNOX2 EEPD1 TPPP GRK5 METTL21A ZNF224 HELZ2 STX1A TNFAIP2 SFXN5 HSPA5 KIRREL3 OBP2A DOK2 ELK3 HECTD2 TMEM63B ECE1 MICA SUCLG1 SLC28A1 ADD3 RASIP1 ARHGEF7 ABHD16B PLAUR PHTF2 RASGRP3 PRKAR1A AGO2 LIMA1 SSR2 CSGALNACT2 MEF2A SPMIP3 RCL1 LDLRAD4 PLXND1 DHODH INTS3 KLF9 SRXN1 CACNA1A SPTB ZNF710 FOXO1 GRB7 DOCK7 MX2 AFAP1L2 VRK1 NFE2L3 ETV3 MAFA TSPAN1 MAP4K2 JCAD ZNF703 PITPNM3 RBM20 SCOC THBS2 S100P KDM4B ALDH3A2 RIPOR3 KALRN ME1 ANKRD33 UBE2E1 VPS18 PKD1 C11orf87 DUSP7 STK32C SRRM3 SMAD6 DLST HSPG2 IPO8 ALS2 LZTS2 CDH5 DNAJA2 DUSP22 PRKCH ATP6V1B1 DAP RGL2 INPP5A CHKA GATB ARHGAP35 AFAP1L1 SLC25A53 GGA1 LBR SMC2 B4GALNT3 SNAI1 TP53I13 LEMD3 NKX2-6 PLXNB2 FLOT2 HAPSTR1 ASB18 RGS10 GDF15 MYMX KANSL1 PKHD1 NCMAP APP MMP9 KCNN1 NFKB1 GPR176 FAM107B VRK3 ETS2 SEC13 C11orf86 ZNF831 ALPL SPTY2D1 MARCKS RARB RPS19BP1 PRX TBC1D22A HS3ST3B1 SLC35E2B MSMP CPN1 TP53I11 GPR160 PDHX DCPS MAPKAPK2 PLAC1 CALD1 ARID5A RPL38 RHOF DUSP12 SLC25A24 ARRB1 GIN1 SHANK3 ADCY6 HSPA6 VAV3 IL6ST CD81 SPRED2 SVIL USP1 ZBTB42 EXOC4 ANO10 APOL3 APLN KDF1 TMPRSS13 ADGRE5 PBX2 TMEM263 PM20D1 CEL RALGDS PTDSS1 CD22 CDC42EP3 IRX1 RAPGEF4 TNS1 STN1 BAIAP2L1 BCL2L14 CXXC5 SHANK1 PEBP4 ADARB2 TMEM184B TUBB4A AURKC MAP3K20 TUB SPHK1 DLL4 DAZAP2 INO80 SP3 RBPJ DOK7 PRKAG2 ICAM2 TLR1 MYO1B NOTCH1 BRD1 RTN4R KLF13 CRIM1 KANK4 RFX8 KIAA1328 XBP1 ARMC2 SAP30BP DDAH2 PLEK2 RPL32 KRT73 CD58 KIF25 GABBR1 TGFBR2 NFAM1 ZNF48 CDKAL1 SLC26A5 HLA-F PPP1R9B CPEB4 C16orf86 IL17RE NUDT7 KLF10 CORO6 GRB2 GALNT10 KIF26A MYO9B GFOD1 CTIF CLIP2 DNAJC13 PATE1 SH3BP2 DRAM2 ZC3H18 RBFOX2 IWS1 CARD11 IL6R FOXO6 KCNA2 LDLRAD3 ABHD12B VEGFA ORAI1 HOXD3 CAND1 USP43 NFATC3 RO60 TTC7B RXFP4 CARTPT EPB41L3 AEBP2 CCDC33 IKBKB ZBTB43 LRRC43 HIVEP3 SNX33 RMI1 SIDT2 CREG2 TBX21 DUSP26 MICAL2 ITFG1 TDRD15 HAND2 PALD1 CRB2 SAXO5 TGFBR3 LARS2 TNC ACSS1 ATPSCKMT ICOSLG CFDP1 LGALS12 RECK NDUFS4 PPARD XPNPEP2 SYT2 FABP6 MYOM2 SLCO2B1 SRGAP2B RIPOR2 MORN1 GPR3 CCR6 PEAK3 NEURL3 DIAPH3 ZNF441 RAB44 ZNF670 FLT3 BUB1 GPR61 ITPRIPL1 ZCCHC14 IFI16 NAV1 CRMP1 CDC42EP2 CUEDC1 SUV39H2 CMTM1 SMC3 TNFRSF1A GNG7 CPED1 SUSD1 BHLHE40 NKD2 SH2D3C CNFN TEAD3 CDC42EP4 HPF1 ITGA6 MYO3B IL10RA INHBB HECW2 EFEMP1 FMNL1 PARVB EPHA7 TBXA2R PRKAR1B PSEN2 GHITM N4BP1 XIAP GABRG2 IL7R PTRH2 PCNX1 TNFRSF10B PTPN18 KLHDC10 MCTP1 ZDHHC17 SLC6A11 GRK2 EIF4G3 SFMBT2 CIB4 RORC PRCC DAPK3 PTCHD4 LENG9 SESN3 XDH SFTPD SLC8A1 SPINT2 RXFP2 PANX1 DBN1 WDR81 FOXQ1 SLC23A2 CMTM2 NRL CREB3L1 IFNGR1 NR4A2 PCTP TOMM7 MESP2 CCDC184 SIL1 SCAMP2 ARHGAP11B DLG5 TG ZEB1 ODF2 EHD1 GTSF1L REEP3 KLF16 STK35 CHAT EFNA1 CD9 PDE2A KIF13A PXDN AP3D1 KRTAP5-11 APOBEC3B LMNA DHRS2 FANCE JAK1 C1QTNF1 BTN1A1 CIROZ AAK1 CDS2 HTRA2 TRAPPC2 CYTH2 ABCA4 CAPN3 PDLIM7 SPTSSA TEP1 C5orf47 TRMT44 RRM1 MYLIP KCNB1 ARHGAP23 CHN2 GPR25 ZNF860 SLC29A3 MTCL1 MAPK6 FGF6 LAMC3 BATF2 RAB20 PKIG IMPDH1 SP110 PLA2G15 ERAP1 ITGAX MYOF AHDC1 CTNNBIP1 PARD3 KANK3 RAI14 ATOSB IFT27 KIAA0930 ZC3H15 XAF1 ARHGAP12 CORO1C BCL9L CACNA1I SCMH1 SLC14A1 MAPRE1 ATP8B2 SLC48A1 CA7 ASCL2 RGS6 NPPC SLC32A1 AFTPH DTNBP1 ERCC1 IFI6 CCNI SHQ1 NSUN5 TFEB ADRB2 KHDRBS3 TMEM100 CACNA2D2 P2RX4 ACTN4 TNFRSF4 TTC9C KIF3C TEX13A SPN RPH3A OPRK1 ADAMTS16 TM4SF18 HELZ KLHL36 ALOX5AP CCNJL PLEKHG3 CCDC85B NT5DC3 CD72 VIPR2 RASA3 PLB1 MGAT5 JPH4 GOLGA8S PPP2R3B DGKH TMEM114 ADORA1 FAM131C ITGB3 GPR55 FERMT2 SAA2 MSN MEGF6 INKA1 SLC35A4 STK32B PAK4 CC2D2A PDXDC1 SGSM3 PRDX3 CARS1 FAM171A1 ACRV1 RILPL1 FOXP4 AGRP CEMIP2 ABCC3 TSN AKAP12 CLIC5 HBS1L TSPAN9 PSTPIP1 CITED4 NPTX2 ZHX2 VDR ZMIZ1 MPP7 FAM178B SPATA31E1 STRA8 HNRNPUL1 GNG11 SBF2 C3orf70 ANKRD11 DLG1 HCST LGALSL SFSWAP FAM50B RNF39 ADGRG7 FTH1 OSM TEKT5 GABRR1 GNA15 PTCH1 ADAMTS13 ICAM1 DCAF12 L1TD1 CYGB WDR1 ZHX3 VPS54 BCL10 ZNF704 GATD3 PDGFA BDP1 EML4 SOX8 SPTBN4 S100A4 DYRK3 ABCC1 FAR2 TPRA1 AKTIP CGN FGGY CXCL14 TNFSF12 GAB2 CAPN8 RNF213 POLE PREX1 SHE SIAE DLK1 PRR23E TNFRSF8 CYP1B1 ATXN3 TMEM125 MEIG1 PDGFRL BLNK KIT SCML4 LILRA6 CDK6 CPZ KDM8 ONECUT3 UBE2T RPAP1 MAB21L3 RGS1 SPIN2A RNF38 NFKBIE VXN CELSR1 NR4A3 CSPG4 PRKD2 APBB1IP GOLGA6L10 DNAI1 IGF2BP2 SRCAP DUSP6 RNF175 ESCO1 ARL4C TOX CD300LD RNF24 RREB1 NRN1 ARF3 GPRC5A CD47 RTN3 IKZF1 NXT1 RAD51B SERPINH1 SLC7A10 RIN2 CTSB WFDC11 PPP2R2A APOL4 MPRIP NUP210 C5AR1 RGS3 SORBS1 PTTG1IP CNR1 CSMD2 POC1A GNAI2 LONP2 FMN1 NUDCD3 ZNF827 ARHGAP10 TIMP2 PSD4 TAPBPL SRGAP1 NQO2 CIMIP6 CDYL UBAP2 C1orf21 GLYAT PIK3C2B TNFSF9 KANK2 SIRPA KCTD20 CTNNA1 FAM135B NAPG NCF4 KASH5 LGR6 USP10 FZD4 ADCY7 CCDC9B FERMT3 PSCA WIPF1 CDC37 FLOT1 TMEM92 OPTN ZSWIM6 WT1 ELF1 BAZ1A RUBCNL ABHD12 MECP2 TRAM2 ENOX1 CIMIP1 CCN6 DRC11 FASLG MYL4 GRIFIN THOC1 PRSS27 ARHGAP5 LCLAT1 BNIP5 MYT1L TRIM44 KCNS3 NR2F6 C16orf78 CMIP GRM4 RANBP3 PIK3R6 SH2D2A CHLSN PLA2G2F SSBP3 LBH ETS1 OR51A7 PHKB TRPM3 ZXDA TANC1 EPHA2 ARFGEF2 TBATA GABBR2 SMUG1 CLNK RNF43 FFAR2 HPCAL1 JAKMIP3 LRRC20 ZIC4 VWA3B PLEKHG5 RHBDF2 CD96 SH2B3 MPO DDR1 CHST13 INAVA MYO1C PSMG3 PCNX2 C11orf96 TFPT SUSD6 AXIN1 CASZ1 POU2F3 ZNF692 ABI2 ROGDI CAMK2A PLIN2 CCDC182 CATSPERB RPL12 MAP1LC3B2 YTHDC1 CHMP4B AHNAK TMEM255B C1orf226 CTBP1 ACTL6A NTNG2 EMP2 ZNF438 RGS12 REXO1 CDK9 PRMT2IP HDDC2 ATPAF2 KCNK9 PPP1R3C MTF2 FAM186A EEF2K CMTR2 ST3GAL3 TMEM109 SLC35F4 PSMB9 PDE9A NUDT1 SLC30A8 PGLYRP3 VGLL4 GHRL CTNND2 MATN1 CAMSAP2 APBB2 UBE2W FBXW7 MTUS2 NAT10 DNTT SP7 ANKH FRAS1 CDH23 SMOC1 SMIM20 TSPAN15 NOD2 NUCKS1 SND1 GTF3C1 ATP8B4 ST8SIA6 SH3PXD2A SUGCT DYRK1B ATP6V1C2 LTB4R TTC16 SCARB1 FOXN3 PPM1F PHLDB2 HIGD1B RFC2 CHD9 RUNX3 RASGRP4 VAMP5 TPP2 TMEM37 PLAU VPS13B TTC7A PDGFRB CIRBP PRRT2 NXPH2 FUCA1 GOT2 NTHL1 GRAMD1B KREMEN2 SMIM3 MRGPRX2 WDR36 BIN1 NEO1 ZC4H2 LRFN3 RALGAPA2 MSRA CARHSP1 OLFML2A MAP1S PEMT BRME1 ZNRF3 AMZ2 PRDM11 RELT OAS3 NREP SLC45A1 GGTLC2 CDC42EP5 SGIP1 SCX GPAT3 MEF2D ARC SLC35D4 CHSY1 ZNF362 ATF4 GTPBP3 HS6ST1 PER2 SNRPB2 PALM2AKAP2 SEC22B TIPE1 SOBP STPG4 FNDC3A SERPINE1 HDAC4 MAP3K11 TXNDC11 RIPK4 SLC43A1 PKP1 TXNRD2 LY6G5C ENDOD1 MSI2 ACTR3B SET HDC RGMB SRGAP2 LPIN2 TRIM69 NCOR2 LIPC GAS7 PTGES AK2 ACTL9 IGFBP4 HHIPL2 NEK6 DDX25 ATP6V0A1 KCTD5 FBXL19 SLC22A31 DAPK1 KMT2D SLC20A1 ULBP1 SFXN1 FRMD3 CUX1 CUX2 LRRC1 FBRSL1 SLC2A5 TPM3 IKBIP MYO18B PDPK1 TMEM18 TSC22D1 CYP26B1 RASGEF1A DBP ZNF395 RFTN1 IER2 BUD13 IQSEC2 PHYKPL TNS3 SMAD2 UMPS MVB12B IL36R GMDS AVL9 MICAL1 EDARADD GEMIN8 STIM2 TMCC2 MLLT6 PLEKHA6 MAN1A1 OTUD4 GDF11 TLE4 OCA2 BAHCC1 SPACDR MEN1 SLC22A13 MAPKBP1 HMHB1 BCL11B CHRM3 LGMN COLGALT2 SYNPO2L GABRG3 UBXN4 SRSF10 FFAR1 NPY4R PCDH1 MCPH1 CEACAM16 ARFGEF1 MUC19 FGFR2 RASA4B SEMA5B ISM2 TMEM53 DHRS4 SH3GL1 ANKS1A CIITA NDRG1 ZNF407 KDELR2 PRKDC NFASC ATP2B3 ID3 SPC24 NR6A1 DISC1 HMG20A B3GNT2 CELF1 GLB1L3 CCDC200 TARBP1 GNA12 SIGLEC15 S100A2 SERTM1 RRM2 SLC15A1 EPS15L1 SLC9A3 ADAMTS15 HMCN1 CRTAP ETV6 TLR5 GDPD5 FXYD5 ALKAL2 EN2 KCNMA1 UQCC2 AMZ1 SCARA5 IL4R SMAD7 GLG1 RPS6KA2 LRRN2 P4HA2 RSPH3 SRA1 TTF1 BDH1 SCARB2 EGF DPY19L2 CBS ERICH6B SCNN1A CSRNP1 SLC25A10 ABCC4 SPEN PGS1 MAP3K5 SLC37A2 CD2 SLC9A1 AK1 DEPP1 TMEM71 CIAO2B TRMT5 WAPL SMIM24 EDN2 ARHGEF10 ERGIC1 IMPA2 TMEM256 BNIP3L MRGPRD TLE3 ABCG1 RNF14 P4HA1 KRR1 PIAS1 GRB14 NFIA TMED10 WDR26 SMIM29 GPRC5C COL6A1 CD34 TMEM236 TGFBI LY86 TNIP2 CELA3A ACE CPM LRRC3B THTPA CLMN SYNDIG1 ENG GLRX5 PTP4A3 HEXA SNTG2 LYN CREBL2 DEPDC5 NOL10 A4GNT ZNF544 SPTBN1 KCNG2 ANK1 XPC EMILIN2 SIPA1L3 ANO6 TNIP1 KAZALD1 BASP1 MAPKAPK3 ATXN2 IFIT3 SDCBP B4GALNT4 MPZL1 BPIFB1 UCKL1 CCL17 TMEM17 UBAC2 FBXO36 TPST1 NRXN2 PLCXD1 INO80D SPECC1L SORBS3 DERL1 ANKRD63 HS3ST1 CPAP PDIA5 SNED1 TBX1 ADAMTSL4 SLC2A14 RAP1GAP2 GAL3ST4 FILIP1L FGF2 NCF1 TIPE2 AOX1 SPRY2 MRGBP ADAMTSL3 FAM20C NKD1 FLNA SGCE ACTG1 EPN2 DCDC2C PRG3 ALPK2 TOX2 PSMA6 ANLN MCTP2 HSP90AA1 ETV7 AJAP1 CDK15 KLRG2 C16orf54 RAB37 CLSTN1 ZPBP KLHDC3 DUSP1 CXCR3 LYPD3 PIP4K2A UBASH3B CD109 ARPC1B C9orf85 DGKI TBC1D20 THEM6 PNPLA1 PPP1CB PRR5 SELENON KCNJ12 TCF15 ANKRD2 RPTOR PIK3IP1 PPP2R5A RAD54L2 COPE FXYD2 AKR1B15 HOMER3 HBEGF KCNJ6 ZNF623 XXYLT1 ANKRD40 CLEC14A SPATA31D1 RDX LMO2 ITIH5 DAAM1 DPF3 NHSL3 EFNB1 FBXW4 PLEKHF1 ATP2B2 ZNF507 SH3PXD2B MYO1G OPALIN PRAM1 DIAPH1 S100A13 KIAA0513 ACSL5 TSC22D4 KATNIP LEFTY2 ISLR2 GPBAR1 BBC3 TLL2 WDR74 NLRC5 MAP2K6 CHD7 NCEH1 PLXNA2 SUN1 TMEM35B DENND3 FRK RAB4A NXPH3 CCDC97 DNMBP MTMR14 DYNLT5 TNNT2 MED23 NCAPH MTRES1 DMRTB1 NKG7 ARMH3 FLT1 GLI2 PHLDA1 CFAP74 GLI3 NNT ZBTB7C BID LUZP2 FNDC5 SMNDC1 SIK1 LIMK1 PROKR2 SCUBE1 COL4A1 STARD3NL ESRRB GPR18 RAB31 FAM13A ELAPOR1 MLKL PFKFB3 SKAP1 PTHLH PTPN14 PGM2 HES6 ABR MIPEP SYNE3 BIRC7 CELF5 ADA C8orf33 RASSF5 SH3BGRL3 CLCN4 SNX5 GALNT6 FBN3 YES1 SLC41A2 FZD2 FLNB ATP11A ACVR1B LTBP2 JPH3 IGF2R QSOX1 BAIAP2 MAPK7 ARID1A SERPING1 P2RX5 STK10 STOM CFLAR HSD11B2 CCDC177 SLC19A1 ZBTB20 XYLT2 ZNF213 GPR153 TREML1 MYL10 ITGA5 ZBTB46 BMP7 CTF1 FIBCD1 EPAS1 TMEM163 MGLL HEG1 UBQLNL GNAZ TSNARE1 PALM FOXD2 SPATA13 ADGRL4 ASAP1 TCIRG1 CAPN13 F11R GFPT1 NT5M MB RNGTT HDAC7 MYO7B C12orf76 HNRNPA3 ITPRIPL2 ITPR2 VGF TEX26 PCSK5 DDX47 PARP1 KDM1B WNT7A GATAD2A CD164 RBMS2 RUMY4 UROS P2RY6 ZBTB7B PRDM16 KLF7 TBX15 SLC37A3 ZBTB5 KIN SEMA4C BGN MYL12A ZFAT LRP5 CLHC1 GATAD2B CXorf65 LINGO1 VSIR PLCB3 ZNF423 RD3 TESMIN BEST4 CSNK2A3 MED27 PTMA CLPB GADD45B CSNK2A1 DDIT4 DOCK10 PPCDC PIP4P1 CDKN3 VAPA SERTAD1 RASD2 ERICH6 CIC FKBP1A HIVEP1 ELFN2 KCNIP1 KCNMB1 COPRS CROCC SDR39U1 HHLA2 TCL1B TBC1D10B RASSF4 FPR2 UQCRC1 RPS6KA1 DDX39A CHRND SLC4A1 DDX53 PLEKHS1 PIAS2 MAP3K7 SLC33A2 HERPUD1 SPAG4 ZMYM1 ACTN1 STEAP1B REV3L FSTL5 GALNT14 TRPM2 POLD2 NEURL1B DNAJC10 BCL2 MYO1F SLC16A10 DMAC1 IFT140 ADCK1 SDE2 ASAP2 EPB41L4A MRC2 LY96 PDS5B MCUB HSP90B1 CCDC180 CSTPP1 AFF2 SPARC PSAT1 EPCIP PHC2 FRMD4A RIN3 CISD3 NADSYN1 KLHL3 CBFA2T3 DIO3 GJD4 KIF4B TFIP11 ERP44 GPC5 MC1R NUMA1 OR2S2 TAL1 COX4I2 KDM6B PRR29 SSTR2 YAE1 MYOG MCAT EMP1 WDR25 S100A10 DYRK1A LEF1 KLHDC7A SYNDIG1L ASB7 CEP68 PTPA ASB2 DCANP1 WWOX ANKRD44 BCL3 CD300E TANC2 PPP5C PRLR EPX SSTR4 UVRAG ITGAE LRIG1 STK16 BMERB1 EGR3 LARGE1 NR4A1 SMURF1 DAOA ANKRD31 SCN4A SRGAP3 UBE2E2 LAMB3 GPR35 GABRB3 NHSL2 RAB14 DNAH2 SLFN11 KAZN PPP1R3B CD82 RAPGEF3 ARPC5L WNT11 C16orf95 KLHL22 RAI1 GSN RUNX2 SIPA1L2 SCGB1D2 TLE1 AKAP8L MAPK1IP1L SORL1 EPB41L1 DYM CCDC107 DEAF1 SRP14 SLC39A11 LRRC4C HEY2 SKOR1 CSF2 ACKR3 ANOS1 MRPL46 IRF4 SEMA3G CST7 GIT1 AUTS2 TPO LGI1 CRIP2 CFP PLCD4 GPX1 MYH9 FRMD5 CACNA1C ADGRG1 PDXK ALMS1 NANOG NUFIP1 THAP12 LDB1 ARSB KCNQ1 RIPOR1 COL11A1 NTNG1 YWHAH NUCB2 MAP3K10 WFS1 HM13 NDUFB4 DPYSL2 MYC PRG2 MYO10 ERG MSH6 ANP32A LMO7 LRRK1 RALY RUSC1 DOK4 ZFP36L1 TRABD2A MCF2L SHH NAA16 CYFIP1 RPL29 PRAG1 RUMY1 RAB8B ZBTB32 CDK18 ZNF32 ITCH MED28 SUB1 DGAT1 DGKG C14orf180 GP9 PFDN1 AQP5 KCNE3 CNTFR TUBA4A PIK3R1 KMT2E AIF1 GIMAP4 METTL9 LRCH1 SIGLEC8 GML STIM1 ZNF74 SEC16B SLC38A1 CLRN3 GASK1A GRIK4 SLC6A20 HBA2 SLC26A9 UBR4 CALM1 SPRY1 LITAF CYP2D7 CDH3 NMI RERGL EGR2 POPDC2 ME3 PLXNC1 ARHGEF17 PPFIBP1 RET EBF1 ZNF385A CD63 ADGRG5 DMTF1 SUSD3 RYK TMEM131 CUEDC2 APOBEC3A_B IGIP AZIN1 WDSUB1 RNF216 GAB1 PPP1R14A KPNA4 COL15A1 CSRP1 QKI TCF7L2 RNF182 FAM241A MOV10L1 ERC1 BEST1 ODC1 ZNRF1 CD244 CD74 CORO2B MICAL3 APOBEC3C EVA1C FGF19 YIPF6 DNAH14 RAB5C MIDEAS FAM53B DNAJC17 SKI ANKRD29 BCL2L2 RNF145 ADARB1 OIT3 SBSPON IFFO2 HERC1 WARS2 KCNQ4 MFSD11 TUNAR CPT1A ZMAT3 YY1 CTNND1 RPH3AL ZNF521 NEK7 PARVG TP73 MYT1 APOA1 DLX2 SPSB1 RGMA PTGES3L CCNA1 PXDC1 JUN ADRA2C SCRIB CTDSP2 NOS3 ANKDD1A VDAC3 SLC36A2 SLC35F1 KRABD3 COL23A1 ARFGAP3 GOLIM4 FOXP1 CHST11 ZFP57 KLHL29 BARHL1 ACBD3 BCL11A COG4 PWWP2B RUSF1 KCTD7 CTDSPL RARA KCNK3 SRGAP2C PRKCQ TMC6 RAET1E CERCAM VWA5B2 DGKD NR2E3 POU2F2 BTBD3 ARPIN TBC1D16 DENND2D WDFY4 TATDN2 MILR1 LINGO4 NBAS POU2AF1 RNF220 NKAIN4 ABCA13 COL26A1 GALNT2 ANKRD33B SH3KBP1 CPNE2 MATK ATP2B4 DUSP4 PKIB ACTBL2 TEX264 RNASE2 MX1 ZNF114 SLC9A9 DDX27 CRIP3 CNR2 CNIH3 GALNT13 MYBPH SLC25A12 ORMDL3 PIGX KHDRBS1 CPLX1 C18orf63 NPTXR ZMAT5 ACTR5 AQP1 NFATC2 ZFP36 OTOS PAX8 SOCS3 ADRA2B HIVEP2 CD276 COL13A1 DTNB NRCAM TMEM164 MYH11 YWHAG CNOT12 FGD3 RAB9A LRFN2 ADGRE2 AKAP1 WBP1L GJC1 ATRNL1 TFAP2E NRIP1 DEFA5 ZNF610 SLC38A11 TGM3 KCNH8 PITPNM2 BCOR ASAH2 ATP6V0E2 MAL2 EML1 MAG BCAN CRLF3 CSNK1E NAA25 IFT54 RIN1 PODXL DSCAML1 BCAR1 FAM184A LYPD6B SOX7 XKR4 KLF15 MYO7A CDC7 ELMO1 MRPL58 TGM5 PTGER4 DDIT4L CYB561 RPL34 KRTCAP2 MEF2C FGR CCND2 MN1 IER5 DIDO1 CERS4 LRRFIP1 MMP7 RUNX1 IRF2 SLIT1 STON2 CCND3 RUMY2 MT2A ADGRL1 CPLX2 IQGAP3 ZNF706 SLC47A1 MDGA1 IKBKE SARDH TCEAL1 GARNL3 CXCL17 PPP1R16B PIK3AP1 FAM193A DAB2IP PLCB1 B3GAT1 NDUFV2 TRAF6 HSPB1 KDM4C DYSF TESC FAM241B RBBP6 MKNK2 MROH5 SRC EP400 ASTN1 LSM4 CRHR2 RERE SIGLEC9 GNAO1 FAM107A NGEF NLRP3 LGR5 ISCU MMP25 ABCC8 GLS POMP ACKR5 COL11A2 SV2B POC1B OBP2B TRIB3 GGA3 BTD FLT4 S100B EGFL7 MSANTD2 CLIC1 GSG1L TSPAN14 FHOD3 GALNT7 STAM CTRL EIF3F MYEOV KCTD3 TMEM131L SLC45A3 PTK2 AMPH CCDC85C ZC3H12C NRP2 LAMA3 LSM7 ATOSA TPT1 GSE1 APOC1 ST3GAL5 IL4I1 PTK7 SULT1A4 GAB3 RHOH RTKN FURIN EMID1 BCL6B C7orf25 FHAD1 CXorf49B PITX2 SH3BP1 GRB10 OTOGL ZSCAN10 TBPL1 TGM7 FSTL4 BCAS1 SLC8A2 LHX2 PKDCC CLINT1 RASGEF1B PLEKHO1 ACTB PIM1 RNF152 LY6E PSD3 PRSS55 SEH1L VPS37C ADAMTS8 BLTP3A ARMCX5 CSRP2 PHB1 ELL SGK1 CLCN3 UQCRFS1 RASL11B TMEM9 SPIDR ITGAL CLEC11A WDR91 BCAT1 BAX PYGO1 NUMB TSPAN18 CCNY CTSG PJA1 SEMA4D PADI1 VPS35 SNX13 TMEM243 ALOXE3 ARK2C IGSF3 NFKBID PRR5L C22orf15 DAPK2 PITRM1 OTUD7A MAN1C1 SOCS2 CCDC178 ALDH1A2 KBTBD12 MAD1L1 KTN1 SPAAR TRIB1 PLCL2 RRAS SSBP4 ZNF436 SLC9A5 INSR HACD2 TMEM8B GNA14 ZNF136 C8orf58 PXN PNKP YWHAQ ACAA2 LRRC74A RNASEL ESAM GPX4 FMNL2 ERF ACTR2 SH3RF2 SH3TC1 ASB13 ETV5 UBN2 SOX17 PLEKHO2 SCHIP1 NDRG4 DCHS1 AGFG2 AKT2 CAST KLHL26 PLCG2 DCTD LMF1 SOD1 PDLIM1 NELL1 DCLK2 SLC27A3 CD59 HDAC5 DIS3L2 SLC39A14 ZDHHC23 EFNA5 SRGN CHST15 ESRP2 TPGS1 LST1 FMNL3 GATA5 STING1 YARS1 SFMBT1 KIAA0753 SOCS1 RASGRF1 UBXN10 XYLT1 A2M BMP2 HRH2 ATP6AP2 CRTC1 GSDMB LPP RFLNA VASP HTRA3 VASH1 ZNF787 PHACTR1 COMT SEPSECS CEP250 TSKU NLRX1 PTPN3 MEI1 MAP2K2 TEX44 KCNN4 CYP4F8 NSMCE2 LRRC37B RCSD1 TNFAIP3 ARHGAP31 AKAP13 MICALL1 ADORA3 DOT1L GUK1 CERS2 ZNF292 HLA-DOB MAP1A MACF1 RBM44 ZC3H12A NTRK1 FUT6 MED9 EPHB4 ATXN10 NAPA CWC15 ITGB2 CHRDL1 PPP2R5B ARAP3 AHRR TRAK1 IER3 CELSR2 FCGRT CEACAM3 DGKZ BIN3 COL6A2 ADAM33 NBPF6 CX3CL1 P2RX1 CCDC70 ZFP36L2
